Gene lists read by software from the paper's tables and supplementary files (Rummagene). Names were converted to human gene symbols, whatever the organism studied; row order is not kept.

Genes (7): DNAJC6, GBA1, ATP13A2, PINK1, PARK7, LRRK2, SNCA
Column: 41531_2024_Article_799.nxml-Table_1-Gene

Paper: PMC11491477
